Paper: PMC7584606
Source: Rummagene, which extracts columns of genes from supplementary tables. Genes are given as human symbols even where the study used another organism, and not in the table's order.

Column: 42003_2020_1318_MOESM4_ESM.xlsx-Supplementary_Data_2-Supplementary_Data_2_A_total_of_686_differentially_expressed_genes_of_tuberculosis_group_as_compared_to_the_normal_control_group
Caption: A total of 104 patients including 35 TB, 48 LUAD, and **2**  Supplementary Data 2
Genes (673): CABCOCO1 CAV2 MAPK12 BMP1 ANKRD34A PPFIA2 TSPAN13 TMEM182 MORN5 JAKMIP2 COX6A1 P2RX5 AGAP6 TTC24 UPK1B PPIL6 GYS1 DRC1 EYA4 S100A6 ZFHX4 KRT4 PDK1 BCAS1 PODNL1 EXTL1 C3orf80 CFAP73 POU2AF1 LY6G5B NDUFV2 DPCD ZNF365 COL22A1 KLRG2 STRA6 ANKRD66 CASP14 PLEKHG2 CD5L CRISPLD1 ADAM32 CHAD SPOCK1 RUNX2 SCARB1 SPIB PRRG2 RASGRP3 OLFML2B SPATA17 SULF1 NEK5 EVA1A KCNMA1 P2RX2 CAPS FNDC1 GPT2 CFAP161 NALF2 FAM174B CTHRC1 MST1 CP TUFT1 ECEL1 RSPH1 B4GALNT1 SPMIP6 HPCAL1 LCN10 ALDH4A1 PEX2 CD79A PRSS21 RSPH9 GABBR1 MMP11 SLC6A1 PRMT8 DNAI2 PDGFD ENTHD1 DOK5 ACAN RIMKLA MSMO1 PNPLA6 HOPX TMPRSS5 CDC42BPG MMP2 EN1 TINCR RET SULT1A2 SPRING1 POSTN DRC5 COL1A2 SULT2B1 FOXP3 EPS8L2 DPY19L2 ALPK2 CTSK HPDL VPREB3 SCHIP1 CHRNA1 KAT2A RASSF7 SLC25A12 FAM241B OR51E1 COMT CREBZF TUBB3 PRX CEMIP SERPINH1 ALDH3A1 ZMYND10 EPB41L5 PDLIM5 GALNT13 ARMC3 KIF4A GSDMB TDRD6 MZB1 MYL6B FCN3 MMP14 GPR155 ZNF469 GPC6 SYT17 PLPP7 ATP1A2 HS3ST6 CFAP107 TDO2 DEGS2 SCN4A ADAM23 TENM3 RASSF4 P4HA3 MEX3B ZNF251 EMILIN1 LUC7L3 GALNT9 DNAH2 KRT79 CLTCL1 VSIG4 SHCBP1 ADAMTS18 C11orf16 CFAP65 NKTR ACOT4 GPR78 SLC2A5 APBB3 CFAP52 AMPD3 HOXC8 BAG1 EMX2 EGFLAM TPRG1 KLHL33 SMIM5 ODAD1 AGER MAMSTR ZC3H12D ERG28 VIPR1 ADAMDEC1 CA4 DIO2 SCN1B AMPH SPAG17 CPXM1 COL5A1 YJEFN3 OSCP1 DMRTA2 TGM1 SNRNP70 PRRX1 DPF3 SGK2 NID2 FAP CPNE7 ADAMTS2 MKI67 TTC29 CYP26A1 TTYH3 MAST2 CPZ PITX1 PADI2 FGG BMP8A LINGO1 CFAP144 DNAAF6 CYB5A KEL ENGASE DENND5B SCT ITGA7 SIX1 CCDC33 SLC4A7 CAPN9 FCRL2 SFRP2 ADCY4 LRRC15 C1orf53 KIF26B NPTX2 BEST3 NIPSNAP3B IL33R KCNS2 SLC7A4 JSRP1 GPA33 TRAF5 SPP1 CIMAP3 FKBP10 ENHO GTSE1 RSKR CLEC4M GSTM3 DYRK2 COL24A1 OVOL1 FDCSP MYO1E HSF4 ASB16 TIFAB HRC GPC2 SYNJ2 HSPA1B VSIG1 ISLR PRSS2 SH2D4A TET1 SYNPO2 B3GALT1 MT-ATP8 GRIN2D FXYD3 TMEM139 MMP9 EPHA3 TMEM132E PLA2G7 CD164L2 HOATZ CORO6 COL4A1 WDR27 HAUS7 RETN UBXN10 COL3A1 SMOC2 SLC1A1 AEBP1 ITLN1 RHBDD2 TMEM61 TLR10 WDR86 TBX18 MMP13 IDNK ANKRD23 LOXL1 VCAN P3H3 E2F8 ULK4 ZBBX FGF11 LRRC46 TSHR CARNS1 HHIPL1 GPT CCND3 CCL24 CDH24 COL5A2 PLN PFKFB1 STAC HOXC9 LENG8 HTRA1 SLC1A3 THBS2 HTR2B EBF3 EPYC CD28 GSTA1 FKBP1B COL7A1 LPAR4 CD19 CCDC200 TEKT2 CATSPERD SLC36A1 GLIPR2 PLA2G3 STAB1 TUBGCP6 GGT5 COL6A3 KLHL30 GNB3 BGLAP COL16A1 PAK4 AGMAT GSTA3 CCN4 RAB40A RASGRF2 S100A1 CFAP53 CYP27B1 PAX5 APLNR NEU3 KCNJ10 COL14A1 SEMA5B KNTC1 ZBED2 ANXA3 WDR62 FCRLA PTPRN SCNN1D TAGLN2 AK4 TMEM100 CSAD PRR15 SRD5A2 CHODL GRIP2 SH3GL3 DCLK3 SCEL MYL12B PRR16 CASQ2 COL1A1 PPM1J RPP21 OASL ESRRB DPEP1 SERPINE2 AVPR1A CD9 CCNL2 MYZAP C1QTNF6 RHPN2 PIH1D2 CLTRN FBXO32 SLC16A12 CHCHD6 CD52 TNFRSF25 CCK WFDC12 FHOD3 FAM81B CETN2 EGF SMIM1 ERP27 TEKT1 PPFIA4 ADAMTS10 CFAP77 ASPN BFSP1 SHOX2 SPEG CERS4 C10orf67 RCN3 S100A10 C1orf198 ABCB4 MYO18A IL22RA1 DOK2 EGFL8 PLA2G2D MCEMP1 NAV1 STX19 PI15 SLC2A4 MCHR1 SPOCD1 MYO7A PIDD1 MAMDC4 PNOC RNF207 NLGN2 ACHE BEND6 CD55 ITIH4 SEC31B RIBC1 EMP2 PDE11A MINAR1 ADAM28 CDHR5 TPO LGI4 ADAMTS6 PPP1R1A LOX HIGD1B CEACAM5 FOXJ1 SULT1C2 COL10A1 MAS1 MYBPH COL25A1 OGT ZNF436 KCNT1 RUMY2 CXCL9 NHS COL5A3 TSTD1 PDIA2 SHISA8 LMO7 TMEM128 LGI2 FCRL5 LILRB4 PTCH2 GDPD1 IL4I1 CTLA4 ITLN2 SAMD11 SULT1A1 PLLP MS4A1 CLEC11A TNFRSF13C ADRB1 FUOM SPEF1 C14orf39 ZNF385D NRK CFAP90 RGS4 RBM6 ARL6 PRKCZ SLPI VWA3B TMEM141 PAPLN COL6A1 SEMA6C LOXL2 HPGD DERL3 SUSD5 SNTN D2HGDH SLC6A8 SEC14L4 PLAAT1 CACNG4 MEGF10 PRSS53 B9D2 TICRR FFAR4 ADSS1 SFN LRRIQ1 TUBA4B SUGCT TRIM55 LRRC20 SLC25A34 NREP WIPF3 IGDCC4 FMO1 PRKAA2 CIROZ COL15A1 KLHL3 RPL41 CHMP4C CCDC187 TMEM54 ST6GALNAC2 GRIN3A PPP2R3B SULF2 FAM78B ZNF117 PHKA1 KDF1 STOML3 AMY2B SLC25A27 ADAMTS14 GP1BA LDLRAD1 LGALS3 ELN LOXL3 GAL3ST4 ASB14 RASA4 PPL EML6 HSPA1A CILP2 IGFBP1 TNFSF11 GON7 DUSP6 SCG5 TRPM2 GREM1 GRAMD2A COQ8A HOXD8 MMP12 SCART1 CDH2 ACTC1 SH3PXD2B REPS2 ALPP IDH2 SPAG6 DNHD1 PPP1R42 NHLH2 PRRT2 FAM167A AGRP KCNJ12 CR2 RYR3 TSPO COL18A1 CDK5RAP3 CBLN1 TTLL3 TMPRSS11D CCDC28B EFNA1 NEFL CHIT1 POPDC2 COL11A2 CFAP57 GSTP1 CERCAM POPDC3 AKAP14 DONSON SPARC RNF144A FBXO36 LLGL2 ROPN1L CCL19 UBE2QL1 NINJ2 SYNDIG1 RFX8 AZIN2 IBSP TMEM178B NDC80 UPK3B STRIP2 DEPTOR RUFY4 TSPAN12 BLK STMND1 AKAP5 COL11A1 TENM4 EBP RAB17 FABP6 IL22RA2 GPR82 RS1 TEPSIN CFAP299 RBP2 TRPA1 SUGP2 PCOLCE SACS ENC1 MAP3K19 ANKLE1 ADAM12 ARHGEF26 CHI3L1 SYT2 CST1 S100A4 MYO15B NDP MATCAP1 MEF2C TSPAN1 CXCL13 ADAMTS12 MAPK8IP3 HOXA10 CFAP141 CHRM4 CD84 MXRA5 EIF4A1 P3H1

Column: 42003_2020_1318_MOESM6_ESM.xlsx-Supplementary_Data_4-Supplementary_Data_4_A_total_of_1472_differentially_expressed_genes_of_sarcoidosis_group_as_compared_to_the_normal_control_group
Caption: A total of 10**4**  Supplementary Data 4
Genes (1438): NT5DC3 SERPINB4 MSH5 PPP1R14A KANK2 TSPAN4 CILP2 CYS1 GALNTL6 TMPRSS9 IGFBP6 CCDC169 COL4A1 GUCA1A CACNA1E EMP2 KLRF1 TUBA1B SERPINB7 SAMD4A AMPD3 GCNT7 TMEM160 TMEM79 LTB4R2 PLD6 C2orf92 TM6SF2 MIA3 SSNA1 TFCP2L1 BRSK2 DQX1 CASP14 PPIP5K1 PI16 MCHR1 BHLHA15 CTHRC1 KCND1 FAM186B FAM186A GLB1L3 MMP28 KRT79 MDM4 SEC31B HNRNPA1L2 TTC39C ECSCR SIRPG BAIAP2L2 TAT SLC17A9 IZUMO4 RAMP3 WDR97 FASN TNFRSF25 SPDYA DENND4B PHF20L1 PIGN GSTM3 DLL3 SCG5 SLC5A6 SOHLH2 KNTC1 ACVRL1 PRR4 CROCC2 ABCA12 SELENOI SHISA6 ANGPTL6 LAMTOR1 MYO7A BAIAP3 SPNS1 HCN3 MTG1 ANO9 C8orf33 RPS3A LPO PCDHA11 CENPF TFAP2A PLLP KHDC1 MYZAP RRM2 SCN5A IL23A NLN NSUN6 NUFIP2 PAX5 POLR2J3 IL22RA2 ADAM32 EPHB1 CCNL2 GSDMB ERP27 NR0B1 ATP10B DIRAS1 COL22A1 TPR SYT13 NOL12 RBM3 CHRNA6 CGREF1 UTY PTPN21 TNFSF11 TMEM204 NDRG4 LHX4 CCNQ GPX3 DDX3Y CLIC3 IQCJ-SCHIP1 CEACAM8 IFITM10 GPX2 COMMD9 ACOT7 NMNAT2 TNFRSF12A ACE2 KIF11 SLC28A1 SPAG5 CST3 RHCE TRIP13 ETV4 TRIM61 UGGT1 TDO2 CCDC92 JAK3 MMP1 BUB1B BUB1 TMPRSS5 FANCA CPNE7 ACCS TMEM139 TNFSF12 TEPSIN VSIG4 TYRP1 SPDYE5 GGTLC1 PWWP3B CFD KHDC4 CCR4 CLK1 ASIC3 PLAAT5 RPP21 CDK5R1 FBXO41 ZFY CRISP3 BCAN MND1 FCRL1 HAVCR1 SMAD6 GPR84 CCNO GPC2 CLIC5 SH3RF1 DMRTA2 CHML RFX8 POMK BCL2L15 HELLS LGALS3 NUSAP1 MS4A7 ATAT1 H3-5 ANXA3 PCSK4 NCAPH JSRP1 MSTO1 ACP5 PGLYRP3 TPRN TUBA3D GLIS2 VWA5B2 FAM81A CSAD NOX5 CD99 TMEM128 BROX ORM1 PTRHD1 CCER2 ERCC6L AOPEP FPGT-TNNI3K ANXA2 CPLX2 MYBBP1A XDH TCEAL7 SACK1A ZBP1 FXYD6 ZNF219 KIF18B HRCT1 MYO15A XPNPEP3 LRRC32 PLXNB3 SPP1 TNFRSF4 LOXL2 RSKR CDK5RAP3 SPTBN5 CYP2C8 OTX1 ZBTB7C CEP295NL LPGAT1 MAST4 CTSH ORM2 CHIT1 NPAS3 RAP1B DNAH14 SCLY TINAG CEP55 AGAP6 SNX32 FCHO2 CRISPLD2 SCART1 RECQL4 SFXN4 NQO1 TRNP1 INTU WDR27 CARD11 SFXN1 PANX2 INSL3 NFIX GPR35 NHLH2 RPS4Y1 SMIM35 D2HGDH DONSON ZNF587B NEK2 MMP9 EFEMP1 HROB ORC6 BARX2 KCNAB3 CPNE5 PLA2G3 ATAD2 TMSB4Y CRTAM FURIN ANKRD36B GPBAR1 CAD ENTPD4 KIF26B IDE C1QTNF2 TJP2 SPAG4 TUBGCP6 GLDN CRELD2 STRADA HAP1 IL31RA DPH3 UCHL1 ATP10A APCDD1L PRRC2C HNF4G SBSPON S100A4 INSR ZSCAN30 RIMBP2 SLC14A1 TAS2R20 HGD SYBU CHRNA5 MOB3B TTC24 EPRS1 DOK2 CAPN12 ATAD5 NBEA XRCC2 BICDL1 PGLYRP4 NPIPB15 AARSD1 DTL LGSN HEATR1 UBN2 DHTKD1 SLC18A1 PPP2R2C RSRP1 PSD3 TTLL3 ENGASE RICTOR KAT2A CCR8 CA12 INO80B GAS6 NDC80 SGK2 CELSR3 GGA2 SMIM12 NKAIN3 TMBIM1 SPIB CDHR2 ENTHD1 AMN HECW1 SLC13A4 GLS2 BCL2L10 JMJD7-PLA2G4B CCNA2 SPATA31H1 SLC30A3 LCN12 SGSM2 CST6 ID3 CNTN5 KIAA0319 C5orf58 ZBTB32 DRP2 ARHGAP26 AKR1C2 SPDYE6 MEDAG CFB MAP1LC3B2 H2BC15 TMEM156 POU2AF1 VAMP5 BTAF1 MXRA5 ADHFE1 MUC20 PNOC DHX34 L3MBTL1 CDC25C STX12 SLC12A3 ACMSD EFNB1 SLC26A1 PRKCG CELF5 SLC45A4 CHL1 SPDYE2B CDH17 TMSB15A MPHOSPH9 WWC2 BNIP3 CYP2C9 SPTBN2 FXYD4 PGGHG TRIM31 FANK1 CD52 MFAP5 PFAS CLEC12B PGLYRP2 CBX2 P2RX5 MCEMP1 CYB5R3 CXCR4 ALDH18A1 CLNK PDK1 PCNX2 H2BC18 DDO UHRF1 SDC2 MAFG TPX2 TARBP1 MSI2 ARHGAP40 RGS20 PDE6C FIS1 HJURP KISS1R MOGAT2 TSACC HSPA1B ECEL1 ESPL1 PAQR6 GRM1 SHD UST PPAT SCN4B TNPO1 TRIM46 PRSS53 CD79A MARCHF2 OGT GAS2L3 AMIGO2 SLC1A4 ZNF594 PLPP2 SMOC1 TBC1D30 CBLC TRIOBP SLC30A2 PSAT1 ZNF23 AMFR B4GAT1 ESPNL MMEL1 RHBDL1 ZNF695 ESR2 EFCAB13 MYO18A HLA-DOB BRINP1 HID1 KCNJ6 ARL6IP5 PLEKHG2 ADGRB1 TMEM100 LTBP4 AKR7A3 PODNL1 NALF2 GTSE1 LIMS2 ARSL TRAF5 KIF14 WNT9B FABP5 TLNRD1 CNGB1 SLC16A14 TARS2 IL26 SPDEF CNN3 AMY2B NUF2 MDGA1 NRL ST8SIA5 DPYSL4 AGPAT2 CENPI OR10H1 RAB4B SLC23A3 IFITM5 PABPC1L CDCA2 ADORA1 H4C8 H2BC5 TAS1R3 PDCD11 EIF1AY LRRC69 KDM5D BCL7B ZBTB41 KRT6B BOD1 CRBN AGAP5 HSF5 MRNIP DNHD1 DMGDH SAPCD1 FBXW10 ZNF692 HELB PTGR1 SLC34A3 ACAP1 ANKRD36 HSPA5 COL25A1 PLEKHH1 KLHL3 ZNF221 ITPKA MT1A C5orf34 CLU POLG2 RASSF9 IGLL5 STUM IFT57 POGZ DOC2A U2AF1 CARD14 C12orf42 CCDC198 MNMIP1 SELENOT FAAH2 TRIM37 R3HDM1 PCSK2 TGM1 LYPD1 DHRS11 ADAM19 TYMS MUC13 F10 RTN4R GCLC NUP210L HYPK PDIA4 GNG11 EYS MROH7 CORO1C CYP24A1 CSRP1 STIL FDCSP NDUFV2 BDH1 RBP1 C1QA MATR3 SATB2 UVSSA RHOV B3GALNT1 RPL36A CCL24 GPT POLR2L CXCL6 FUT2 MYSM1 EBP NKPD1 GCNT3 KCNMB3 HRH4 RHPN1 FTCD RAI2 ACAN PIGM UPK3A ADAMTS14 SPATA21 NF1 TNFRSF13B ZNF678 BLK PLIN1 OR51E1 TULP2 LRMDA SRD5A3 PRDM15 PLCH2 SLC5A3 H4C16 TVP23A SAA4 HYAL2 FGF18 ATP1B3 SLC2A5 GIPC1 CUX2 MTIF2 PALM LENG8 TRPA1 SLC26A6 CCDC194 DKK1 DMP1 HUNK TTPAL NKTR TNFRSF18 ABCB6 PI3 AGRP ANGPT4 PATL2 SERPINB3 SELENOM UCN2 ANO7 HOXC13 TLK1 PI15 ATOH8 TRIM67 PEX2 TFF1 LPAR2 SNED1 PDLIM1 CP SP140 MIXL1 ELOVL2 IFI27 GCKR CYP27B1 ABCG1 GPR83 DKK2 PKHD1 PARP15 CHST15 ACAA2 DBI FKBP11 LRRN4CL FFAR4 TMEM126B PANK1 TMEM178A ADM2 IRF4 LCT TSPAN11 FCRL2 THNSL1 FAM169A PLEKHA8 KLK3 ODC1 AASS RTL8C MPC1 LRRC37A2 RECQL5 HSPA1A ERO1B GREM1 SPATC1 SLC4A3 CATSPERE TEDC2 RHOH HS6ST2 RS1 PLEKHN1 NTAN1 MYRF NPTX2 TMEM82 HAL ECHDC3 LBX2 TDP2 STAB1 LTB ZNF514 COMMD2 ALDH3A1 SEMA3B CTC1 GLYATL1 TIMELESS MSMO1 TGFBR3L ADAM11 DNA2 WASF3 AGMAT TRPV1 LPAR4 ALKBH6 ADH6 PELI3 MYO3B HAS1 SRCIN1 TCTA USP9Y HSP90B1 MSMB MCF2L2 CFAP70 FCRLA HSH2D ADAMDEC1 NXPH3 PIK3R6 ACP6 STX19 MKI67 SLC39A8 IQSEC3 WSB1 TOP2A CHCHD6 ZNF397 MATCAP1 LMAN1 FABP4 TLE5 MED12L MED27 AGER PYCR1 COL1A1 RUBCNL MCCC2 PKP1 KLK2 ITLN1 C1orf74 EVA1A EIF5AL1 EXO1 JAKMIP1 TUBB3 CD27 FCRL4 PAK1 NRK PLB1 OR51E2 COXFA4 EGF CR2 PTPRN CLSTN3 AGBL2 TVP23C RAB26 ADAMTS6 TRIM17 BIRC6 COL3A1 POSTN IGDCC3 PRKDC CAVIN1 CTF1 KIF20A UNC80 ONECUT1 DNASE2B KEL DCLK3 UQCC4 HYAL1 CBR1 ZNF276 MS4A1 TMEM141 C1orf162 CES4A SACK1B HPX UCN EIF4A1 FCN3 ZNF267 MUC4 BGLAP BPIFB4 DNAJC12 S100P LGI2 LY6G5B GSR STK36 GJB4 EML6 PTCRA NCAPG C1QTNF6 MAMDC4 IL24 LAT DHRS13 S100A10 RTN4 SLC25A15 INHA MAP7D1 ARRDC5 CCNB2 AP1G2 PGS1 MUC5AC IGFLR1 PITPNC1 UGT2B4 VSIG1 COL7A1 SLC7A11 SLC24A2 PLBD1 CHODL FEZ1 ZC3H12D AKAP12 LCN8 PITX1 ALDH6A1 GRID2IP IL36G AKR1B10 SHCBP1 B3GNT3 HSPA12B TRARG1 DCST2 MKRN2OS NEIL3 SH3GL3 DCTN3 CDK5R2 APOL4 SCD FLRT1 DERL3 POLQ SHB FSIP2 TTYH1 LHFPL5 LY6D CHAD C11orf65 ARHGEF39 CNR2 FAM222B CLASP1 BBS1 REEP3 VAMP1 DUSP4 NEK7 AGA CACNA1F IARS2 NUPR1 TRPV2 EXOC8 CCN4 COL11A1 PDCD1 LCOR ZRANB3 MMACHC GLDC ST6GALNAC6 GSTO1 BTBD16 OPLAH FGL1 INTS6L NBPF9 EDARADD RPS5 APOA1 CCDC14 GINS4 RAPGEFL1 TPPP IRF9 TET1 DBF4B SCNN1D GRK5 CD9 MYBL2 IGSF9B ABCC2 PNPLA6 C2CD4D FUOM ARHGAP24 CAPZA2 PKD1L3 ALPK2 STRA6 C14orf132 ZBTB37 SERPINB13 DDX39B DDIAS GALNT7 SYT7 PLA2G6 GOLGA8A CCNL1 TEKT5 FEZF1 CYP4F11 HIGD1B POU2F2 SYT14 OBSL1 TYSND1 TUBB6 KCNJ10 ATP6V1B1 LRRC15 MEX3A HIP1R COL10A1 ERN2 CRLF1 SLC22A16 PXDC1 KIF4A BPIFB2 CCK TMEM181 INSYN2A OAT SORBS2 PPARG CKLF ANLN GOLM1 ALOX12B LTN1 RGCC ITM2C BHMT2 GLTPD2 TLCD1 KIF2C PTMS AANAT TPRG1 TRIM11 RRAS GRIK2 PRX ADAM12 CDC25A PITPNM1 MSR1 MUC6 BRIP1 MMP13 JMJD1C NDUFB7 DISC1 SCAMP5 ZBTB25 LOC102724594 CSMD2 RGS1 DHRS3 TRPM2 EFEMP2 AHNAK2 LARGE2 SLC38A11 KIR3DL1 NIBAN3 SMIM24 EFNA1 ATL2 BLOC1S1 KSR1 FECH GJB6 SFRP1 HKDC1 ASPHD1 HHIPL2 CPAP LRP8 ACOT11 SLC6A11 MAST1 KYNU ADTRP SRMS THPO CDHR5 GRM6 VMP1 TBL1X RAB3B NAA25 CLEC3B COL5A2 TRIM45 C1orf56 TINCR STAP1 CTNNBIP1 CCL3L3 IL4I1 QTGAL ASB16 N4BP2 HSF4 CABYR GPD1 SLC26A4 MRPS25 DUSP2 GSN SCPEP1 SPINK4 CACNG8 CDC20B COCH DCST1 HSD17B13 WNT3 IQANK1 HEATR4 SLX4IP TNFRSF13C ABCC11 APBB3 FOXM1 RAMP2 BAD CRIP2 BASP1 UTP25 MYOC RASAL1 GRM2 TTBK1 TMEM132E TNNC1 RASL11A DAB2IP FCRL5 CCL23 TTC13 NBPF20 MUC5B SHISA8 MUC16 DLGAP5 DPEP1 PEX14 KDM5B SLC9A3 MAPK8IP3 ZNF281 FAIM2 CNTN2 SCD5 CD19 ANKLE1 CAPN14 CCR7 C17orf107 MTMR4 JAKMIP3 SALL4 COL9A2 PLEKHG7 ALDH1A2 ANAPC1 ADAT2 PODXL2 TFR2 PSD ZNF35 C4orf50 KIF1C AOC1 GABRB3 DOCK5 IQGAP3 ADRB1 EFNA2 VIL1 ADISSP XPR1 PLA2G2D MYL9 CAT RALGPS2 GOLGA8B SLC52A1 RMDN3 CCDC200 PLA2G7 GLIPR2 ONECUT2 ZNF169 YBX1 LNP1 GCOM1 ADAM28 LHFPL4 TONSL SSTR3 MZB1 CLEC17A CLK2 THEM5 CCL19 LTB4R GPRIN2 ANP32E TMEM178B PDLIM2 KIFC2 CELF4 APOC1 SLC5A2 ANAPC15 CYP2D6 CYP4F3 BLM CD79B MTNR1A MS4A4A GLA CARMIL2 AP3B2 NHERF2 FAM177B ELAVL2 ZNF490 PLAC9 SNRNP70 GLRA3 TSPAN13 SMCHD1 MMP10 LUC7L3 CEMIP FLVCR1 GPR82 AGAP4 GDF10 CTLA4 CEP170 WFDC1 FAM227A WDR64 WFDC5 ENTPD8 TIGIT CD59 LYPD6 MRPL34 FANCD2 E2F3 PDIA3 MRPL14 SQLE TNFRSF17 TMPRSS11D AIM2 MATN3 SPOCD1 ITIH4 FNDC3A PIGL CHRM4 GUCY2D PPP1R1C CIT SORBS1 LEAP2 CACNA1B C16orf96 CYP27A1 GDF9 ORC2 TENT5B ZNF410 PKIG DARS2 SYNGR3 GABBR1 SLC7A2 KCNQ3 ASPM ZNF814 R3HDML FAM151A IGF1R ZDHHC18 DDX47 ABCC3 FOXP3 CA4 PEX5L COL24A1 PAK3 KCNE4 CBR3 SEMA3G ZNF215 BCL2L11 STARD3NL TROAP UNC5CL SMPDL3B MC1R UBASH3B CKMT1B CCND1 PIN1 CDO1 BMP8A NUDT13 LYPD5 BCL9 MST1 TXNDC2 NAIP ANKZF1 PNISR MCM10 NXN CLSPN SUMO4 MT-CO2 SYNPO ETNK2 GPT2 KIF5A DLG5 REEP6 CAV1 PRR19 PLA2G15 SLC14A2 SORD EGFL8 GCHFR RASD1 P4HA3 COPRS ZBED2 CCDC150 RRAS2 SNX15 ERCC6 BRDT CDH24 CEBPA EPHX3 LYVE1 SPRING1 THBS2 STK32A DCAF4L1 RNF207 CCDC57 SYT2 MRPL54 EPHA10 TMEM59L SH2D6 SELENOW VIPR1 SLC6A7 ARHGEF26 CABLES1 SHOC1 CCN5 ST18 SRPK1 VPREB3 SPDYE2 EBLN2 FAP MEIOC PROC LYSET ERI3 URB1 KNL1 RNLS GPC3 HTR3A CACNG4 KRTCAP2 LCN2 FASTKD1 C9orf43 ZNF358 MRM1 RIT1 TDRD12 YJEFN3 C1orf198 DGKA IL2RA PKDCC BPIFA1 ZNF516 ABCB4 PFDN5 HHAT CXCL13 CFAP92 GPA33 AKR1C1 TMPRSS4 RPL41 MMP12 OGDHL PLGLB2 ABTB3 WT1 NEFL SCARA5 FGF11 CLOCK ZBTB8B RHBG MRAS HMMR STRIP2 NOTCH3 UNC13A PASK CD177 BTBD18 FGFBP2 PRDM8 GOLGA6L7 SERPIND1 ALPK1 RUFY4 METAP1D MXRA7 POU5F2 TSHR C1QB MMP11 SORBS3 RUMY2 ABCC10 MAS1 STAC SLC15A1 TPH1 NLGN4Y SELENOF ARL17A CHRNB4 DIXDC1 RHBDD2 ZGRF1 RNF183 MYO1H STRC CAV2 GFPT1 ABCA7 KCNS2 TLR10 ZC3H8 ZNF239 TSPO CPD

Column: 42003_2020_1318_MOESM9_ESM.xlsx-Supplementary_Data_7-Supplementary_Data_7_Primer_sequences_used_for_quantitative_PCR_in_this_study
Caption: and proliferation may be most directly correlated with tumor development. We thus focused on MKI6**7**  Supplementary Data 7
Genes (78): ADAM23 PTGDR2 CCL19 CTSK ADAMTS10 PLA2G4E LTA4H MMP9 LTB4R PTGES2 ADAM28 FPR2 CYP27B1 ADAMTS18 MMP12 RUNX2 PRSS53 CXCL13 CYSLTR2 PLA2G4B AKR1C1 ALOX5 IBSP PTGER4 DPEP1 ACTB ADAMDEC1 MMP11 BGLAP MMP3 ADAM32 MMP10 GPR32 AKR1B1 MMP13 BRCA1 ADAMTS6 MMP7 AKR1C2 PLA2G4C CYSLTR1 PLA2G4A ADAM12 POSTN LTB4R2 PTGER1 PTGER2 MMP8 PTGES3 MKI67 GLRA3 ALOX12B PLA2G6 MMP2 PLA2G4F ALOX15B ADAMTS14 PTGS1 SPARC CBR1 PCNA SPP1 PTGS2 LTC4S MMP1 MMP14 PTGES PTGFR PTGER3 PLA2G7 PLA2G4D AKR1C3 PRSS2 ADAMTS2 PTGDR GGT1 PRSS21 ADAMTS12

Column: 42003_2020_1318_MOESM8_ESM.xlsx-Supplementary_Data_6-Supplementary_Data_6_A_total_of_20_genes_similarly_expressed_in_tuberculosis_and_sarcoidosis_lung_tissues
Caption: The Cancer Genome Atlas (TCGA) (https://portal.gdc.cancer.gov/). Using Kaplan–Meier analysis, we identified a total of **6**  Supplementary Data 6
Genes (20): CYP27B1 AMPD3 POSTN ADAMDEC1 PLA2G7 FDCSP IL4I1 GREM1 MS4A1 CCL19 CHIT1 CP MMP12 CXCL13 MMP9 MCEMP1 ARHGEF26 CTHRC1 FAP SPP1
